Paper: PMC9571796
Gene lists read by software from the paper's tables and supplementary files (Rummagene). Names were converted to human gene symbols, whatever the organism studied; row order is not kept.

Column: nutrients-14-03913.nxml--Name_of
Caption: motif chemokine 2, and vascular endothelial growth factor (VEGF) were modified by FS dose (**Table 2**)  Serum cytokine and chemokine protein concentrationsProteinG-CSFCCL11GM-CSF 2IL-1αLeptin2CCL3IL-4IL-1βIL-2IL-6EGFIL-13IL-10IL-12p70IFNγIL-5IL-17AIL-18CCL22IP-10CXCL1VEGF 2CX3CL1 2CXCL5 2CXCL2 2TNFαCCL5
Genes (19): IL13, IL2, CXCL2, EGF, CCL2, VEGFA, CXCL5, CCL5, IL18, IL4, CXCL1, IL17A, IL6, CCL3, CX3CL1, IL10, CXCL10, CCL11, IL5
